Paper: PMC12229976
Gene lists read by software from the paper's tables and supplementary files (Rummagene). Names were converted to human gene symbols, whatever the organism studied; row order is not kept.

Column: 12672_2025_3112_MOESM2_ESM.xlsx-S_table_2-Supplementary_Table_2_Met_metabolism-related_genes
Genes (9): AMD1, BHMT, BHMT2, CBS, CTH, MAT1A, MAT2A, MAT2B, MTR

Column: 12672_2025_3112_MOESM2_ESM.xlsx-S_table_2-Unnamed_1
Genes (10): ADI1, APIP, DNMT1, ENOPH1, IL4I1, MRI1, MTAP, SMS, SRM, TAT

Column: 12672_2025_3112_MOESM2_ESM.xlsx-S_table_2-Unnamed_2
Genes (10): AGXT2, AHCY, AHCYL1, AHCYL2, BCAT1, BCAT2, DNMT3A, DNMT3B, GCLC, GCLM

Column: 12672_2025_3112_MOESM2_ESM.xlsx-S_table_2-Unnamed_3
Genes (10): CDO1, GOT1, GOT2, GSS, LDHA, LDHAL6A, LDHAL6B, LDHB, MPST, TST

Column: 12672_2025_3112_MOESM2_ESM.xlsx-S_table_2-Unnamed_4
Genes (5): LDHC, MDH1, MDH2, SDS, SDSL

Column: 12672_2025_3112_MOESM2_ESM.xlsx-S_table_3-Unnamed_1
Genes (28): B2M, BACH2, BTLA, CCL16, CCL17, CCL5, CD1A, CD2, CD4, CD40, CD83, CD8A, CLEC4C, CMA1, CXCL10, DDX4, EVI2B, GPR146, HLA-E, IDO1, IFNG, IL12RB2, ITM2C, KLRC1, PDCD1, PMCH, PRF1, VSIR

Column: 12672_2025_3112_MOESM2_ESM.xlsx-S_table_3-Unnamed_2
Genes (26): BANK1, CCL22, CD19, CD1E, CD226, CD274, CD38, CD58, CD68, CXCL13, CXCR3, GZMA, HLA-A, HSD17B11, IFIT1, KLRF1, LAG3, LAIR2, LAMP3, MS4A2, PLAT, SELP, TBX21, TMPRSS6, TPO, VSIR

Column: 12672_2025_3112_MOESM2_ESM.xlsx-S_table_3-Unnamed_3
Genes (23): AHR, BLK, CCL1, CCND1, CD160, CD209, CD27, CD70, CD8B, CLEC5A, CTLA4, CTSC, CXCR5, GZMB, HLA-C, IFIT2, KDM6B, LGALS9, SMAD2, TAP1, TGFBR2, THEMIS2, TPSAB1

Column: 12672_2025_3112_MOESM2_ESM.xlsx-S_table_3-Unnamed_4
Genes (18): BTLA, CCL13, CD244, CD28, CXCL10, CXCL2, CXCR6, CYBB, GLYR1, ICOSLG, IFIT3, IL3RA, LAPTM4B, LGMN, MEGF9, PDCD1LG2, STAT4, TNFRSF9

Column: 12672_2025_3112_MOESM2_ESM.xlsx-S_table_3-Unnamed_5
Genes (16): CCL14, CD274, CD38, CD40LG, CD79A, CXCL13, FUCA1, GATA3, HLA-DQB1, ICOS, IRF7, MNDA, NECTIN3, PLAUR, SLAMF1, TFRC

Column: 12672_2025_3112_MOESM2_ESM.xlsx-S_table_3-Unnamed_6
Genes (17): AIM2, CD79B, CD80, CTLA4, CXCL9, F5, GPNMB, HLA-DQB2, ICOS, IL12RB2, IL26, IRF8, ISG20, NLRP12, RNF145, TGFBR3, TNFSF14

Column: 12672_2025_3112_MOESM2_ESM.xlsx-S_table_3-Unnamed_7
Genes (16): FCRL1, GNLY, HAVCR2, HLA-DQA2, HS3ST2, IL11RA, LILRA4, LTA, MMP7, MX1, NETO2, PADI4, PDCD1LG2, SLAMF1, TIGIT, TNFSF15

Column: 12672_2025_3112_MOESM2_ESM.xlsx-S_table_3-Unnamed_8
Genes (16): ADAT2, CCL11, CSF2, FCRL3, GZMB, HLA-DQA1, ICAM1, KLRD1, LAG3, LGMN, MX2, PHEX, SELL, TIGIT, TNFRSF18, TNFSF18

Column: 12672_2025_3112_MOESM2_ESM.xlsx-S_table_3-Unnamed_9
Genes (15): CD70, CHST2, HLA-A, HVCN1, IFNG, IL4I1, IRF4, LAIR1, MMP9, MX2, PLD4, RSAD2, TNFRSF25, TNFSF4, TRANK1

Column: 12672_2025_3112_MOESM2_ESM.xlsx-S_table_3-Unnamed_10
Genes (14): CTLA4, CXCL9, HLA-DMA, IL12A, IL33, PRKCQ, PTCRA, RALGPS2, TIGIT, TM4SF19, TNFRSF4, TNFSF10, TNFSF8, TNFSF9

Column: 12672_2025_3112_MOESM2_ESM.xlsx-S_table_3-Unnamed_11
Genes (9): ANXA1, CXCL12, FCRL5, HLA-DOB, ICOSLG, IL12B, NFE2L3, TNFRSF8, TNFSF9

Column: 12672_2025_3112_MOESM2_ESM.xlsx-S_table_3-Unnamed_12
Genes (8): CXCL10, HLA-DRB1, IRF1, KIR3DL1, LIMA1, SIRPG, TLR2, TNFRSF9

Column: 12672_2025_3112_MOESM2_ESM.xlsx-S_table_3-Unnamed_13
Genes (8): BMPER, CD86, HFE, IL1R2, LPXN, PLA2G2D, PRF1, TNFSF14

Column: 12672_2025_3112_MOESM2_ESM.xlsx-S_table_3-Unnamed_14
Genes (7): BMP8A, HLA-B, ICOS, IL2RG, ITGA2, PDCD1, STAT1

Column: 12672_2025_3112_MOESM2_ESM.xlsx-S_table_3-Unnamed_15
Genes (7): CCL5, CXCL11, HLA-DRB5, HSDL2, LAIR1, MX1, TBX21

Column: 12672_2025_3112_MOESM2_ESM.xlsx-S_table_3-Unnamed_16
Genes (6): HLA-DOA, HMOX1, HTATIP2, IL21R, LCK, TNFRSF8

Column: 12672_2025_3112_MOESM2_ESM.xlsx-S_table_3-Unnamed_17
Genes (6): CD276, FKBP1A, HLA-DPB1, IL17B, TNFSF15, TRAF3IP3

Column: 12672_2025_3112_MOESM2_ESM.xlsx-S_table_3-Unnamed_18
Genes (6): CD86, HLA-DRA, TIGIT, TIRAP, TNFRSF14, TNFRSF9

Column: 12672_2025_3112_MOESM2_ESM.xlsx-S_table_3-Unnamed_19
Genes (5): CCR8, IDO2, IL33, ILF2, MAL

Column: 12672_2025_3112_MOESM2_ESM.xlsx-S_table_3-Unnamed_20
Genes (5): CD276, CX3CR1, LILRB1, LTA, PTGES

Column: 12672_2025_3112_MOESM2_ESM.xlsx-S_table_3-Unnamed_21
Genes (6): CCR8, CD40, DOK2, HLA-F, SLC35F2, TNFRSF12A

Column: 12672_2025_3112_MOESM2_ESM.xlsx-S_table_3-Unnamed_22
Genes (6): CD6, HLA-G, IL21R, SCARB1, TNFRSF4, TNFSF12

Column: 12672_2025_3112_MOESM2_ESM.xlsx-S_table_3-Unnamed_23
Genes (6): AHCYL1, CD14, CSF3, HLA-DMB, PAG1, TNFSF14

Column: 12672_2025_3112_MOESM2_ESM.xlsx-S_table_3-Unnamed_24
Genes (6): BLNK, HHLA2, HLA-DPA1, LAX1, SOCS2, TNFSF4

Column: 12672_2025_3112_MOESM2_ESM.xlsx-S_table_3-Unnamed_25
Genes (5): BMP3, CD244, ETV7, IFIT3, PLEK

Column: 12672_2025_3112_MOESM2_ESM.xlsx-S_table_3-Unnamed_26
Genes (5): BCL2L1, CD274, CX3CL1, PIK3CD, RETNLB

Column: 12672_2025_3112_MOESM2_ESM.xlsx-S_table_3-Unnamed_27
Genes (5): BMP5, HAVCR2, IFIT2, RRAGB, SLAMF1

Column: 12672_2025_3112_MOESM2_ESM.xlsx-S_table_3-Unnamed_28
Genes (5): ACSL4, CD27, CXCR2, ISG15, XCL1

Column: 12672_2025_3112_MOESM2_ESM.xlsx-S_table_3-Unnamed_29
Genes (5): BTLA, CHRNA6, GPR171, OAS2, TNFRSF10D

Column: 12672_2025_3112_MOESM2_ESM.xlsx-S_table_3-Unnamed_30
Genes (5): BATF, BMP2, LGALS9, REL, XCL2

Column: 12672_2025_3112_MOESM2_ESM.xlsx-S_table_3-Unnamed_31
Genes (5): CXCL14, LAX1, OAS3, TBX21, TMIGD2

Column: 12672_2025_3112_MOESM2_ESM.xlsx-S_table_3-Unnamed_32
Genes (5): ADPRH, CCL28, CD2, CD28, CD44

Column: 12672_2025_3112_MOESM2_ESM.xlsx-S_table_3-Unnamed_33
Genes (5): CD48, CD53, CXCL3, PPARG, TNFRSF4

Column: 12672_2025_3112_MOESM2_ESM.xlsx-S_table_3-Unnamed_34
Genes (5): ANKRD10, BMP6, BST2, KLHL6, TNFRSF25

Column: 12672_2025_3112_MOESM2_ESM.xlsx-S_table_3-Unnamed_35
Genes (5): CCL21, CD274, CD40LG, OAS1, SLAMF6

Column: 12672_2025_3112_MOESM2_ESM.xlsx-S_table_3-Unnamed_36
Genes (5): ADORA2A, CASP1, CD40, CXCL9, NOX1

Column: 12672_2025_3112_MOESM2_ESM.xlsx-S_table_3-Unnamed_37
Genes (5): CCL23, LY75, PLA2G2A, SIT1, VTCN1

Column: 12672_2025_3112_MOESM2_ESM.xlsx-S_table_3-Unnamed_38
Genes (5): CD160, IFIT1, IL6, NPTN, TNFRSF4

Column: 12672_2025_3112_MOESM2_ESM.xlsx-S_table_3-Unnamed_39
Genes (5): CD44, CD79A, IFITM3, SSTR3, TNFRSF18

Column: 12672_2025_3112_MOESM2_ESM.xlsx-S_table_3-Unnamed_40
Genes (5): CD247, GRSF1, IL17RD, IL1RN, TNFSF18
